Source: Rummagene, which extracts columns of genes from supplementary tables. Genes are given as human symbols even where the study used another organism, and not in the table's order.

Genes (9): C6, SLC25A5, C2, CD4, C5, CD1A, CD2, C4A, CD6
Column: v1.xml-TABLE-Level

Paper: PMC6786768
